Paper: PMC5358975
Gene lists read by software from the paper's tables and supplementary files (Rummagene). Names were converted to human gene symbols, whatever the organism studied; row order is not kept.

Column: elife-23816.nxml--Human
Caption: ER network. Candidates with relatively confident ratios and identifiable mammalian homologs were selected first (**Table 1**)  Candidates selected for verification in mammalian cells.DOI: http://dx.doi.org/10.7554/eLife.23816.012HT008NSDHLFDFT1VAPADPM1EMC2
Genes (6): NSDHL, DPM1, TEX2, FDFT1, VAPA, EMC2
